Paper: PMC4947641
Gene lists read by software from the paper's tables and supplementary files (Rummagene). Names were converted to human gene symbols, whatever the organism studied; row order is not kept.

Column: CMMM2016-2460184.nxml--Gene_symbol
Caption: As shown in **Table 3**  Cross-correlation of Hf genes with canonical variateDEFB1KIRGMLHLA-AHLA-BHLA-CIDH1IFENGIL4CXCR1IL10IRF1MYH9PPIA/CypAPROX1Slurp2/Ly6CCL2CCL4CCL5CCL11CCL17CCL18SDF1/CXCL12TLR4TSG101CUL5LY6DAPOBEC3BNCOR2PECI/ECI2CXCR6HCP5ZNRD1DC-SIGNTLR8TLR9Slurp1APOBEC3GTRIM5a
Genes (30): HLA-A, APOBEC3B, TSG101, TLR4, DEFB1, CUL5, CCL17, CCL18, MYH9, CCL2, PROX1, TLR8, CXCR6, POLR1H, LY6D, CCL5, IDH1, HLA-B, CCL11, GML, NCOR2, TLR9, APOBEC3G, IL4, HLA-C, CXCR1, CD209, IRF1, CCL4, IL10
